Paper: PMC4294636
Gene lists read by software from the paper's tables and supplementary files (Rummagene). Names were converted to human gene symbols, whatever the organism studied; row order is not kept.

Column: pone.0113206.s001.csv--Name
Caption: Position coordinates (UTM zone 16) for capture locations of all raccoons that tested positive for Rhodamine B uptake.(CSV)  Click here for additional data file
Genes (5): SLC25A5 C3 C4A CD4 C2
